Paper: PMC12586167 (part 1 of 3)
Gene lists read by software from the paper's tables and supplementary files (Rummagene). Names were converted to human gene symbols, whatever the organism studied; row order is not kept.

Column: 41593_2025_2075_MOESM2_ESM.xlsx-STable3-Unnamed_0
Genes (1176): AAK1, ABCB10, ABHD18, ABI1, ABI2, ABL1, ACADM, ACBD6, ACOT9, ACSL3, ACSM5, ACTR2, ACYP2, ADAM10, ADAMTS17, ADAP2, ADNP, AFF4, AFG2A, AFMID, AGFG1, AGO2, AGO3, AGPAT5, AHCTF1, AHCYL2, AIDA, AIG1, AK9, AKAP7, AKAP8L, AKR1A1, ALG5, ALMS1, ALPK1, ALPK3, AMD1, AMFR, AMPD2, ANAPC10, ANKAR, ANKFY1, ANKMY1, ANKRD17, ANKRD36, ANKRD37, ANO10, ANOS1, ANP32E, ANXA4, AOPEP, AP4E1, APBA1, APC, APH1B, APPBP2, ARB2A, ARFIP1, ARHGAP17, ARHGAP25, ARHGAP31, ARHGAP6, ARHGDIB, ARHGEF6, ARID1A, ARID4B, ARK2N, ARL4C, ARL5A, ARL5B, ARL8B, ARMC8, ARMCX4, ARMH4, ARRB1, ARRDC2, ARSB, ASCC3, ASPH, ASXL2, ATAD1, ATE1, ATF3, ATF6, ATF7, ATF7IP2, ATG3, ATG4C, ATG5, ATP10D, ATP11B, ATP5MK, ATP6V0A1, ATP6V1A, ATP6V1C1, ATP8B1, ATXN1, ATXN10, ATXN7L1, AVL9, AVPI1, AZIN1, AZIN2, B4GALT1, BAG3, BAZ1A, BAZ1B, BCAR3, BCAS3, BCAT1, BCL2L13, BHLHE40, BIN2, BLCAP, BLTP3A, BLTP3B, BMPR1A, BNIP3L, BRAF, BRD10, BRWD1, BRWD3, BTBD10, BTG3, BTRC, BZW1, C12orf76, C1GALT1, C2CD5, C6orf62, C6orf89, C9orf85, CAB39, CACUL1, CACYBP, CADPS2, CAMSAP2, CAP1, CAPN7, CAPZA1, CAPZA2, CARD8, CARMIL1, CARS2, CASC3, CASK, CASP8, CASP8AP2, CAST, CBL, CBR4, CCDC146, CCDC200, CCDC47, CCDC50, CCDC66, CCDC7, CCM2, CCNT1, CD226, CD276, CD53, CD55, CD58, CDC14A, CDC16, CDC42SE2, CDC73, CDK13, CDK8, CDRT4, CEP350, CEP63, CEPT1, CERK, CHD6, CHD8, CHKA, CHMP1B, CHMP3, CHORDC1, CHPT1, CHSY1, CHURC1, CKLF, CLCN3, CLEC16A, CLEC2D, CLNS1A, CLOCK, CLSTN1, CLTA, CLYBL, CMC1, CMKLR1, CNEP1R1, CNTLN, COA1, COG3, COG6, COMMD1, COPA, CORO1A, COX10, CPLANE1, CPPED1, CPSF2, CRACDL, CRADD, CREB1, CREB3L2, CREBBP, CREBL2, CRK, CRLS1, CSF2RA, CSTF3, CUL5, CWC27, CWF19L2, CXorf38, CYBC1, CYBRD1, CYFIP1, CYLD, CYREN, DAAM1, DAP, DCAF10, DCAF7, DCLRE1C, DCP2, DCTN4, DDX10, DDX24, DDX3X, DDX3Y, DDX5, DDX6, DDX60, DDX60L, DECR1, DENND11, DGCR2, DGKD, DHRS7B, DHRS9, DHX15, DHX34, DHX36, DICER1, DIP2A, DIS3L2, DLEU7, DNAJA4, DNAJB14, DNAJB4, DNAJB6, DNAJC10, DNHD1, DNM1, DNM3, DNMT3A, DOCK11, DOP1A, DPH6, DPP8, DPP9, DPYSL2, DRAM2, DTNB, DTNBP1, DUSP22, E2F3, ECHDC1, EDEM1, EEFSEC, EEIG2, EFCAB13, EFCAB14, EFL1, EFR3A, EGLN1, EHBP1, EIF2A, EIF2AK2, EIF2AK3, EIF2B3, EIF4A3, ELF1, ELF2, ELK3, ELL, ELOC, ELP2, ELP4, EMD, EMILIN2, EML4, EMP2, ENOX2, ENPP4, ENTPD1, EPC2, EPHB2, EPM2A, EPN1, EPS15L1, EPSTI1, ERCC6, ERCC6L2, ERCC8, ERGIC1, ERI3, ESR1, ETF1, ETFA, ETV5, EVI5, EVL, EXOC2, EXOC3, EXOC6, EYA3, EZR, FAM114A1, FAM120B, FAM135A, FAM162A, FAM228B, FAM53C, FAR1, FAR2, FARP2, FARS2, FBXL17, FBXL4, FBXO33, FBXO38, FBXW8, FCAR, FDFT1, FEM1C, FERRY3, FEZ2, FGD2, FGD3, FGD4, FGFR1, FIG4, FLOT2, FMNL1, FNBP1, FNDC3A, FNTA, FOSB, FOSL2, FOXO1, FPGT, FRS2, FTCDNL1, FTO, FXR1, G3BP2, GABARAPL1, GABPB1, GALK2, GALNT1, GALNT7, GANC, GAREM1, GAS6, GBE1, GBF1, GBP2, GDAP2, GDI2, GGA2, GGCX, GGNBP2, GIT2, GLA, GLB1, GLCE, GLIPR1, GLS, GMDS, GNA15, GNAQ, GNAS, GNB4, GNG2, GNS, GOLGA4, GOLGB1, GOLM2, GOSR1, GPALPP1, GPAT3, GPAT4, GPATCH2, GPATCH8, GPBP1, GPI, GPR65, GSK3B, GSN, GSPT1, GTPBP1, GTPBP10, GUK1, GZF1, H1-3, H1-4, HACD4, HAGH, HAVCR2, HBP1, HCK, HDAC8, HDHD2, HEATR3, HEATR5A, HELQ, HERC4, HILPDA, HIPK2, HIVEP2, HMG20A, HMGB2, HMGCR, HMGCS1, HNMT, HNRNPA3, HNRNPDL, HNRNPH1, HNRNPH3, HNRNPU, HOMER1, HPCAL1, HPGDS, HPRT1, HPS5, HS6ST1, HSPA6, HSPA9, HYCC2, ICE2, ID2, IDI1, IER5, IFI16, IFI44, IFI44L, IFNAR2, IGBP1, IL18, ILF3, INPP5A, INSIG2, INVS, IPO7, IRAG2, IRAK3, IREB2, IRF2, IRF5, IST1, ITGB3BP, ITGB5, ITPRIPL2, ITSN1, JARID2, JMJD6, JMY, JUN, KANSL1, KANSL1L, KAT6A, KCNIP4, KCNK6, KDM3A, KDM5B, KDM6A, KIAA0232, KIAA0319L, KIAA0825, KIAA0930, KIAA1328, KIF16B, KIF1B, KIN, KLHDC10, KLHL18, KLHL5, KLHL8, KRCC1, KRIT1, KSR1, KYAT3, LACTB, LARP7, LASP1, LATS1, LCOR, LCP2, LEPR, LETMD1, LGALS9, LIMD1, LIMK1, LIN52, LMO4, LNPEP, LONP1, LONRF1, LOXL3, LPAR5, LPCAT1, LPXN, LRBA, LRRC28, LRRC69, LRRC8D, LRRFIP1, LY75, LY96, LYL1, LYPLA1, MAD1L1, MAEA, MAGED1, MAGT1, MAN1A2, MAN1C1, MAN2A1, MAN2B1, MAP1LC3B, MAP3K14, MAP3K2, MAP3K20, MAP3K3, MAPK14, MAPK1IP1L, MAPK6, MAPK8, MARCHF6, MAVS, MBD4, MBTD1, MCCC1, MCL1, MCM9, MCMBP, MCPH1, MDM2, MDM4, ME2, MED27, METTL15, METTL21A, METTL25, METTL8, MFF, MGA, MGAT4A, MGMT, MGST2, MGST3, MIB1, MIGA1, MILR1, MLEC, MLXIP, MMD, MMP24, MMP24OS, MOB3B, MOB4, MORC3, MORF4L1, MORF4L2, MOSMO, MPC2, MPHOSPH8, MR1, MRPL1, MRPL3, MRPS27, MRTFB, MSANTD2, MSH3, MSL2, MSMO1, MSRA, MT2A, MTA3, MTAP, MTDH, MTERF4, MTHFS, MTIF3, MTURN, MX1, MXD1, MXD4, MXI1, MYH9, N4BP2L2, NAA20, NAA50, NABP1, NADK2, NADSYN1, NAPA, NAPG, NAV2, NBDY, NCK1, NCOA5, NCOA7, NDEL1, NDUFS1, NDUFS5, NEK7, NFATC2, NFATC3, NFE2L2, NFKB1, NFX1, NFYA, NFYC, NHLRC2, NHLRC3, NKD1, NLK, NNT, NOP58, NPTN, NR4A1, NR4A3, NSD1, NSL1, NSMAF, NSMCE2, NSRP1, NSUN3, NUDCD3, NUDT3, NUP98, NXF1, OAS1, OAT, OGA, ORC5, ORMDL1, OSBPL11, OSTF1, OSTM1, OTUD1, OTUD3, OTUD4, OXSR1, PABPC4, PACRGL, PACS1, PACSIN2, PANK2, PARD3B, PARK7, PARN, PARP14, PARP9, PARVB, PBRM1, PBX3, PCBD2, PCED1B, PCF11, PCLO, PCMT1, PCMTD1, PCNX1, PCSK5, PDCD6, PDE4A, PDK1, PDS5B, PDSS2, PECAM1, PELI1, PGAM1, PHF14, PHF20, PHF3, PHLPP1, PIBF1, PIGL, PIK3CD, PIK3CG, PIK3R1, PILRA, PIP4K2A, PIP4P2, PIP5K1A, PKN1, PLA2G6, PLAGL1, PLCG2, PLEKHF2, PLPP1, PMM2, PMS1, PNN, PNPLA8, PNRC2, POC1B, POLB, POLR1D, POLR2J3, PPA2, PPARGC1B, PPIP5K2, PPP1R12A, PPP1R18, PPP1R2, PPP1R3B, PPP2CA, PPP2R2A, PPP3CB, PPP3CC, PPP3R1, PPP4R1, PPP4R3A, PRAG1, PRDM1, PRH1, PRKCB, PRKCD, PRKCH, PRMT2, PRMT9, PRPF40B, PRPSAP1, PRR14L, PRR5, PSMA1, PSMC6, PSMF1, PTAFR, PTBP2, PTBP3, PTCHD4, PTEN, PTGER4, PTGES3, PTP4A2, PTPN1, PTPN12, PTPN18, PUM1, PUM2, PURA, PWWP2A, PXK, QSER1, R3HDM1, R3HDM2, RAB10, RAB21, RAB28, RAB31, RAB39A, RAB7A, RABGAP1, RALA, RALGAPB, RALY, RAP1B, RAP1GDS1, RAP2A, RAPGEF2, RASSF2, RASSF5, RBBP6, RBL2, RBM19, RBM39, RBM41, RBMS1, RCBTB2, RCOR1, RCSD1, RECK, REEP3, REPS1, RESF1, REV3L, RGPD5, RGS18, RGS19, RGS2, RHBDD1, RHEB, RHOB, RHOT1, RIC8B, RILPL2, RIN2, RIOK3, RIPK1, RIT1, RLIM, RMDN1, RNASEH2B, RNF122, RNF125, RNF145, RNF169, RNF170, RNF2, RNF213, RNF217, RNMT, RNPC3, ROCK2, RPAP2, RPRD1A, RPRD2, RPS6KC1, RSRC2, RSRP1, RSU1, RTN3, RTN4, RYBP, S100PBP, SACM1L, SAFB, SALL1, SAMD9L, SAMHD1, SAP30, SAT2, SC5D, SCAPER, SCFD2, SCMH1, SCML1, SCN1B, SCP2, SDCCAG8, SDHC, SEC14L1, SEC22A, SEC23B, SEC24B, SEC62, SECISBP2, SEL1L, SELENOO, SENP6, SEPTIN6, SERGEF, SERTAD2, SESN1, SESTD1, SETDB1, SETX, SFPQ, SFXN5, SGMS1, SGPL1, SGTA, SH3BGRL, SH3BP5, SH3RF1, SH3TC1, SHLD1, SHLD2, SHOC2, SHPRH, SIK2, SIMC1, SIPA1, SIRAL2, SIRPA, SIRPB2, SKAP2, SLBP, SLC10A7, SLC12A6, SLC15A4, SLC19A2, SLC1A4, SLC20A1, SLC25A33, SLC25A36, SLC25A46, SLC29A3, SLC35G2, SLC39A10, SLC43A2, SLC46A3, SLC71A1, SLC7A6, SLC7A7, SLF2, SMAD2, SMC5, SMCHD1, SMCO4, SMIM14, SMURF1, SNAPC1, SNCA, SNRNP70, SNX1, SNX25, SNX5, SNX8, SON, SOS1, SP4, SPAG16, SPECC1L, SPG7, SPI1, SPIN1, SPOP, SPPL3, SPRED2, SPTLC1, SQLE, SQSTM1, SRFBP1, SRP19, SRSF11, SRSF7, SSBP1, ST18, ST3GAL3, ST3GAL6, ST8SIA4, STAMBPL1, STARD4, STAT1, STAT3, STAU2, STEAP1B, STIM1, STIP1, STK3, STPG2, STRAP, STX11, STX8, STXBP5, SUCLA2, SUCLG2, SUCO, SUMF1, SUPT3H, SYK, SYNRG, TAB2, TACC1, TAF1D, TAF2, TAF3, TAF5L, TAMALIN, TANGO6, TANK, TASP1, TATDN1, TBC1D16, TBC1D2B, TBC1D30, TBC1D5, TBCA, TBK1, TCAIM, TDRD3, TDRD7, TECR, TENT4B, TET3, TEX14, TFCP2, TFEC, TGFA, TGFB1, THADA, THUMPD2, TIAM2, TIPARP, TLK2, TLR4, TLR5, TLR6, TM2D1, TM6SF1, TMBIM4, TMCC3, TMEM106A, TMEM140, TMEM14B, TMEM154, TMEM161B, TMEM165, TMEM184C, TMEM220, TMEM243, TMEM245, TMEM260, TMEM273, TMEM39A, TMEM62, TMEM65, TMLHE, TMOD1, TMOD2, TNFAIP8, TNFRSF10B, TNS3, TOM1, TOP1, TOP2B, TPCN1, TPP2, TRA2A, TRAF3IP3, TRANK1, TRAPPC12, TRERF1, TRIM4, TRIM44, TRIM56, TRIOBP, TRIP11, TRMT11, TRPC4AP, TSC22D2, TSG101, TSLIG1, TTC1, TTC13, TTC28, TTLL11, TTYH3, TUBGCP2, TUBGCP3, TUG1, TXNRD1, UBA1, UBA2, UBAC2, UBAP1, UBAP2L, UBASH3B, UBE2B, UBE2E3, UBE2F, UBE2H, UBE2O, UBE3D, UBL3, UBR3, UEVLD, UGGT2, UMAD1, UPF3A, UQCC1, URI1, USO1, USP10, USP25, USP37, USP45, USP9X, USPL1, UTY, VAPA, VAV1, VAV2, VCPIP1, VGLL4, VKORC1L1, VOPP1, VPS13B, VPS29, VPS37B, VPS45, VRK2, VTA1, WAC, WASF2, WASHC3, WASHC4, WBP11, WBP2NL, WDFY2, WDPCP, WDR45B, WDR7, WIPF1, WIPI2, WTAP, WWP2, XAF1, XPA, XPO1, XRCC5, XRN1, YBX3, YEATS2, YIPF4, YLPM1, YTHDC1, YTHDF3, YWHAB, ZBTB1, ZBTB25, ZBTB38, ZBTB44, ZC3H3, ZFAND5, ZFAND6, ZFP14, ZKSCAN1, ZMAT3, ZMYM2, ZMYM6, ZMYND11, ZMYND8, ZNF10, ZNF106, ZNF141, ZNF143, ZNF148, ZNF217, ZNF248, ZNF251, ZNF254, ZNF277, ZNF280D, ZNF292, ZNF302, ZNF33A, ZNF33B, ZNF362, ZNF37A, ZNF397, ZNF407, ZNF506, ZNF611, ZNF638, ZNF655, ZNF678, ZNF69, ZNF706, ZNF718, ZNF721, ZNF75A, ZNF75D, ZNF780B, ZNF782, ZNF81, ZNF91, ZNG1E, ZNRF2, ZRANB2, ZSCAN5A, ZXDC, ZYG11B

Column: 41593_2025_2075_MOESM2_ESM.xlsx-STable3-gene
Genes (1955): A2M, AAK1, ABCA1, ABCB10, ABCC5, ABHD12, ABHD18, ABI1, ABI2, ABL1, ACADM, ACBD6, ACOT9, ACSL1, ACSL3, ACSM5, ACTB, ACTG1, ACTR2, ACYP2, ADAM10, ADAM9, ADAMTS17, ADAP2, ADCY3, ADGRG1, ADK, ADNP, AFF4, AFG2A, AFMID, AGFG1, AGO2, AGO3, AGPAT5, AHCTF1, AHCYL2, AIDA, AIF1, AIG1, AK9, AKAP13, AKAP7, AKAP8L, AKR1A1, ALCAM, ALG5, ALMS1, ALOX5, ALOX5AP, ALPK1, ALPK3, AMD1, AMFR, AMPD2, AMZ1, ANAPC10, ANK2, ANKAR, ANKFY1, ANKH, ANKMY1, ANKRD11, ANKRD17, ANKRD36, ANKRD37, ANKRD44, ANO10, ANOS1, ANP32E, ANXA4, AOAH, AOPEP, AP1B1, AP4E1, APAF1, APBA1, APBB1IP, APC, APH1B, APOC1, APOC2, APOE, APPBP2, APPL2, ARB2A, ARFIP1, ARHGAP15, ARHGAP17, ARHGAP20, ARHGAP22, ARHGAP24, ARHGAP25, ARHGAP26, ARHGAP31, ARHGAP35, ARHGAP6, ARHGDIB, ARHGEF6, ARHGEF7, ARID1A, ARID1B, ARID4B, ARID5B, ARIH1, ARK2N, ARL15, ARL4C, ARL5A, ARL5B, ARL6IP1, ARL6IP5, ARL8B, ARMC8, ARMCX4, ARMH4, ARPC1B, ARPC3, ARRB1, ARRDC2, ARRDC3, ARSB, ASCC3, ASPH, ASTN2, ASXL2, ATAD1, ATE1, ATF3, ATF6, ATF7, ATF7IP2, ATG3, ATG4C, ATG5, ATG7, ATM, ATP10D, ATP11B, ATP13A3, ATP1B3, ATP5F1E, ATP5MC2, ATP5MG, ATP5MK, ATP6V0A1, ATP6V0B, ATP6V0C, ATP6V1A, ATP6V1B2, ATP6V1C1, ATP8B1, ATP8B4, ATXN1, ATXN10, ATXN7L1, AUTS2, AVL9, AVPI1, AZIN1, AZIN2, B4GALT1, BACH1, BAG3, BASP1, BAZ1A, BAZ1B, BAZ2B, BBS9, BCAR3, BCAS2, BCAS3, BCAT1, BCL2L1, BCL2L13, BHLHE40, BHLHE41, BICD1, BICRAL, BIN1, BIN2, BLCAP, BLNK, BLTP3A, BLTP3B, BMPR1A, BMPR2, BNC2, BNIP3L, BPTF, BRAF, BRD10, BRI3, BRWD1, BRWD3, BST2, BTAF1, BTBD10, BTG1, BTG3, BTRC, BZW1, C12orf75, C12orf76, C1GALT1, C1QB, C1QC, C2CD5, C3, C5AR1, C6orf62, C6orf89, C9orf85, CAB39, CACNA1A, CACNB4, CACUL1, CACYBP, CADM2, CADPS2, CALM1, CALM3, CAMSAP2, CAP1, CAPN7, CAPZA1, CAPZA2, CARD11, CARD8, CARMIL1, CARS2, CASC3, CASK, CASP8, CASP8AP2, CAST, CBL, CBR4, CCDC146, CCDC200, CCDC47, CCDC50, CCDC66, CCDC7, CCM2, CCND3, CCNL1, CCNT1, CCNY, CD163, CD226, CD276, CD302, CD4, CD53, CD55, CD58, CD63, CD68, CD69, CD74, CD81, CD83, CD84, CD9, CDC14A, CDC16, CDC42SE2, CDC73, CDK13, CDK6, CDK8, CDKN1A, CDR2, CDRT4, CDYL, CEBPA, CECR2, CEMIP2, CEP350, CEP63, CEPT1, CERK, CHCHD7, CHD1, CHD6, CHD8, CHD9, CHKA, CHMP1B, CHMP3, CHN1, CHORDC1, CHPT1, CHSY1, CHSY3, CHURC1, CIITA, CIRBP, CKLF, CLCN3, CLEC16A, CLEC2B, CLEC2D, CLIP2, CLK1, CLNS1A, CLOCK, CLSTN1, CLTA, CLYBL, CMC1, CMKLR1, CMTM6, CNEP1R1, CNPY3, CNTLN, COA1, COG3, COG6, COMMD1, COMMD10, COPA, CORO1A, CORO1C, COTL1, COX10, COX6C, COXFA4, CPEB4, CPED1, CPLANE1, CPM, CPPED1, CPQ, CPSF2, CPVL, CRACDL, CRADD, CREB1, CREB3L2, CREBBP, CREBL2, CREM, CRK, CRLS1, CSF1R, CSF2RA, CSGALNACT1, CST3, CSTF3, CTNNB1, CTSB, CTSC, CTSD, CTSS, CTSZ, CTTNBP2, CTTNBP2NL, CUL1, CUL5, CUX1, CWC27, CWF19L2, CX3CR1, CXADR, CXCR4, CXorf38, CYBA, CYBB, CYBC1, CYBRD1, CYCS, CYFIP1, CYLD, CYP51A1, CYREN, CYRIA, CYTH1, CYTH3, CYTIP, DAAM1, DAB2, DAGLB, DAP, DCAF10, DCAF7, DCLRE1C, DCP2, DCTN4, DDIT4, DDX10, DDX21, DDX24, DDX3X, DDX3Y, DDX5, DDX6, DDX60, DDX60L, DECR1, DENND11, DENND2B, DENND3, DENND4A, DENND4C, DENND5A, DEPTOR, DGCR2, DGKD, DHRS7B, DHRS9, DHX15, DHX34, DHX36, DICER1, DIP2A, DIP2C, DIS3L2, DISC1, DISP1, DLEU7, DLG2, DNAAF9, DNAJA1, DNAJA4, DNAJB1, DNAJB14, DNAJB4, DNAJB6, DNAJC10, DNHD1, DNM1, DNM2, DNM3, DNMT3A, DOCK10, DOCK11, DOCK2, DOCK3, DOCK4, DOCK8, DOP1A, DPEP2, DPH6, DPP8, DPP9, DPYSL2, DRAM2, DSCAM, DTNB, DTNBP1, DUSP1, DUSP10, DUSP22, DYRK1A, E2F3, ECHDC1, EDA, EDEM1, EEF1A1, EEF1G, EEF2, EEFSEC, EEIG2, EFCAB13, EFCAB14, EFL1, EFR3A, EGLN1, EHBP1, EIF2A, EIF2AK2, EIF2AK3, EIF2B3, EIF4A1, EIF4A3, EIF4G3, ELF1, ELF2, ELK3, ELL, ELL2, ELMO1, ELMOD3, ELOC, ELOVL5, ELP2, ELP4, EMD, EMILIN2, EML4, EMP2, ENO1, ENOSF1, ENOX2, ENPP4, ENTPD1, EPB41L2, EPB41L3, EPC2, EPHB2, EPM2A, EPN1, EPS15L1, EPSTI1, ERC2, ERCC6, ERCC6L2, ERCC8, ERGIC1, ERI3, ERO1A, ERP29, ESR1, ESYT2, ETF1, ETFA, ETV5, ETV6, EVI2A, EVI5, EVL, EXOC2, EXOC3, EXOC6, EXOC6B, EXT1, EYA3, EZR, FAM110B, FAM114A1, FAM120B, FAM135A, FAM13A, FAM162A, FAM177B, FAM20A, FAM20C, FAM228B, FAM53C, FAR1, FAR2, FARP1, FARP2, FARS2, FAU, FBXL17, FBXL4, FBXO33, FBXO38, FBXW8, FCAR, FCGR1A, FCGR2A, FCGR3A, FCGRT, FDFT1, FEM1C, FER, FERRY3, FEZ2, FGD2, FGD3, FGD4, FGFR1, FGGY, FIG4, FLI1, FLOT2, FMN1, FMNL1, FMNL2, FMNL3, FNBP1, FNDC3A, FNIP2, FNTA, FOS, FOSB, FOSL2, FOXK2, FOXN3, FOXO1, FOXO3, FOXP2, FPGT, FRMD4A, FRMD4B, FRS2, FTCDNL1, FTH1, FTL, FTO, FXR1, FYB1, G3BP2, GAB2, GABARAP, GABARAPL1, GABPB1, GADD45B, GALK2, GALNT1, GALNT2, GALNT7, GANC, GAREM1, GARNL3, GAS6, GBE1, GBF1, GBP2, GCA, GCNT2, GDAP2, GDI2, GFAP, GGA2, GGCX, GGNBP2, GIMAP4, GIT2, GK, GLA, GLB1, GLCCI1, GLCE, GLDN, GLIPR1, GLS, GLUL, GMDS, GNA12, GNA13, GNA15, GNAI2, GNAQ, GNAS, GNB4, GNG10, GNG2, GNG7, GNS, GOLGA4, GOLGB1, GOLM2, GOSR1, GPALPP1, GPAT3, GPAT4, GPATCH2, GPATCH2L, GPATCH8, GPBP1, GPCPD1, GPD2, GPI, GPR183, GPR34, GPR65, GRAMD1A, GRAMD4, GRB2, GRN, GSAP, GSK3B, GSN, GSPT1, GTF2IRD1, GTPBP1, GTPBP10, GUCY1A1, GUK1, GYPC, GZF1, H1-3, H1-4, H2AC6, H3-3A, H3-3B, HACD4, HAGH, HAVCR2, HBP1, HCK, HDAC8, HDAC9, HDHD2, HEATR3, HEATR5A, HELQ, HERC4, HERPUD1, HGF, HIF1A, HILPDA, HIPK2, HIVEP2, HIVEP3, HK2, HLA-DPA1, HLA-E, HM13, HMG20A, HMGB2, HMGCR, HMGCS1, HMOX1, HNMT, HNRNPA3, HNRNPDL, HNRNPH1, HNRNPH3, HNRNPU, HOMER1, HPCAL1, HPGDS, HPRT1, HPS5, HPSE, HRH2, HS2ST1, HS3ST4, HS6ST1, HSP90AA1, HSP90AB1, HSP90B1, HSPA1A, HSPA1B, HSPA5, HSPA6, HSPA8, HSPA9, HSPB1, HSPD1, HSPE1, HSPH1, HTRA1, HYCC2, ICE2, ID2, IDI1, IER5, IFI16, IFI30, IFI44, IFI44L, IFNAR2, IFRD1, IGBP1, IGSF6, IKZF1, IKZF2, IL13RA1, IL17RA, IL18, IL6ST, ILF3, INKA2, INPP4A, INPP5A, INPP5F, INSIG1, INSIG2, INVS, IPCEF1, IPO7, IQGAP2, IRAG2, IRAK2, IRAK3, IREB2, IRF2, IRF5, IST1, ITGA9, ITGB1, ITGB3BP, ITGB5, ITM2B, ITPKB, ITPR2, ITPRIPL2, ITSN1, JAK2, JARID2, JAZF1, JMJD6, JMY, JUN, JUNB, KANSL1, KANSL1L, KAT6A, KBTBD12, KCNIP1, KCNIP4, KCNJ5, KCNK13, KCNK6, KCNQ3, KCTD12, KDM3A, KDM4B, KDM5B, KDM6A, KIAA0232, KIAA0319L, KIAA0825, KIAA0930, KIAA1328, KIF16B, KIF1B, KIF26B, KIN, KLF6, KLF7, KLHDC10, KLHL18, KLHL2, KLHL24, KLHL5, KLHL6, KLHL8, KMT2C, KMT2E, KRCC1, KRIT1, KSR1, KYAT3, L3MBTL4, LACTB, LAIR1, LAP3, LARP7, LASP1, LAT2, LATS1, LCOR, LCP2, LDHA, LDLRAD4, LEPR, LETMD1, LGALS9, LGMN, LHFPL2, LILRB1, LILRB4, LIMD1, LIMK1, LIMK2, LIMS1, LIN52, LINC02798, LIPA, LIPC, LITAF, LMO2, LMO4, LNPEP, LONP1, LONRF1, LOXL3, LPAR1, LPAR5, LPAR6, LPCAT1, LPCAT2, LPXN, LRBA, LRCH1, LRP1, LRRC28, LRRC4C, LRRC69, LRRC8C, LRRC8D, LRRFIP1, LRRK1, LRRK2, LST1, LTC4S, LY75, LY86, LY96, LYL1, LYN, LYPLA1, LYPLAL1, LYST, MACROH2A1, MAD1L1, MAEA, MAF, MAFB, MAGED1, MAGT1, MALT1, MAML2, MAML3, MAN1A1, MAN1A2, MAN1C1, MAN2A1, MAN2B1, MANBA, MAP1LC3B, MAP3K14, MAP3K2, MAP3K20, MAP3K3, MAP3K5, MAP3K8, MAP4K3, MAP4K4, MAPK14, MAPK1IP1L, MAPK6, MAPK8, MAPKAP1, MAPRE2, MARCHF1, MARCHF3, MARCHF6, MARCKS, MAT2A, MAVS, MB21D2, MBD4, MBD5, MBNL1, MBTD1, MCCC1, MCF2L, MCF2L2, MCL1, MCM9, MCMBP, MCPH1, MCTP1, MDM2, MDM4, ME2, MED12L, MED27, MEF2A, MEF2C, MERTK, METTL15, METTL21A, METTL25, METTL8, MFF, MFSD1, MFSD2A, MGA, MGAT1, MGAT4A, MGLL, MGMT, MGST2, MGST3, MIB1, MICOS10, MIGA1, MILR1, MIMS1, MITF, MKNK1, MLEC, MLXIP, MMD, MMP24, MMP24OS, MNDA, MOB3B, MOB4, MORC3, MORF4L1, MORF4L2, MOSMO, MPC2, MPHOSPH8, MR1, MRPL1, MRPL3, MRPS27, MRPS28, MRTFA, MRTFB, MS4A6A, MS4A7, MSANTD2, MSH3, MSI2, MSL2, MSMO1, MSRA, MT-CO2, MT-ND1, MT-ND2, MT2A, MTA3, MTAP, MTDH, MTERF4, MTHFD1L, MTHFS, MTIF3, MTSS1, MTURN, MVB12B, MX1, MXD1, MXD4, MXI1, MYCBP2, MYH9, MYO10, MYO1E, MYO1F, MYO9B, N4BP2L2, NAA20, NAA50, NAALADL2, NABP1, NACA, NADK2, NADSYN1, NAGK, NAIP, NAMPT, NAPA, NAPG, NAV2, NAV3, NBDY, NBEA, NCEH1, NCK1, NCK2, NCOA2, NCOA5, NCOA7, NDEL1, NDUFC2, NDUFS1, NDUFS5, NEK11, NEK7, NFATC2, NFATC3, NFE2L2, NFIL3, NFKB1, NFKBID, NFX1, NFYA, NFYC, NGLY1, NHLRC2, NHLRC3, NHSL1, NIBAN1, NKD1, NLGN4Y, NLK, NLRP1, NME2, NNT, NOP53, NOP58, NPC2, NPL, NPTN, NR3C2, NR4A1, NR4A2, NR4A3, NRGN, NRIP1, NRP1, NRP2, NSD1, NSL1, NSMAF, NSMCE2, NSRP1, NSUN3, NUDCD3, NUDT3, NUMB, NUP58, NUP98, NXF1, OAS1, OAT, OAZ1, OGA, OGFRL1, OLR1, ORC5, ORMDL1, OSBPL11, OSBPL1A, OSBPL6, OSTF1, OSTM1, OTUD1, OTUD3, OTUD4, OTULINL, OXSR1, P2RX7, P2RY12, P2RY13, P2RY8, P3H2, P4HA1, PABPC4, PACRGL, PACS1, PACSIN2, PADI2, PAG1, PALD1, PANK2, PAPOLG, PARD3B, PARK7, PARN, PARP14, PARP9, PARVB, PBRM1, PBX3, PCBD2, PCED1B, PCF11, PCLO, PCMT1, PCMTD1, PCNX1, PCNX2, PCSK5, PDCD6, PDE3B, PDE4A, PDE4B, PDE4D, PDE8A, PDGFC, PDIA3, PDIA6, PDK1, PDK3, PDS5B, PDSS2, PEAK1, PEBP1, PECAM1, PELI1, PER1, PFKFB3, PGAM1, PGK1, PGM5, PHACTR2, PHC2, PHF14, PHF20, PHF3, PHLPP1, PHYKPL, PI4K2A, PIBF1, PIGL, PIK3AP1, PIK3CD, PIK3CG, PIK3R1, PIK3R5, PILRA, PIM1, PIP4K2A, PIP4P2, PIP5K1A, PIP5K1B, PKN1, PLA2G4A, PLA2G6, PLA2G7, PLAGL1, PLAU, PLAUR, PLCG2, PLCL2, PLD1, PLD3, PLD4, PLEKHA2, PLEKHF2, PLIN2, PLPP1, PLTP, PLXDC2, PLXNC1, PMM2, PMS1, PNN, PNPLA8, PNRC2, POC1B, POLB, POLR1D, POLR2J3, POU2F2, PPA1, PPA2, PPARD, PPARG, PPARGC1B, PPIP5K2, PPM1L, PPP1CB, PPP1R12A, PPP1R15A, PPP1R18, PPP1R2, PPP1R3B, PPP2CA, PPP2R2A, PPP3CA, PPP3CB, PPP3CC, PPP3R1, PPP4R1, PPP4R3A, PPT1, PRAG1, PRDM1, PRDM11, PRH1, PRKAG2, PRKCA, PRKCB, PRKCD, PRKCH, PRKN, PRMT2, PRMT9, PRPF38B, PRPF40B, PRPSAP1, PRR14L, PRR5, PRRC2C, PSAP, PSMA1, PSMC6, PSME4, PSMF1, PTAFR, PTBP2, PTBP3, PTCHD4, PTEN, PTGER4, PTGES3, PTK2, PTK2B, PTP4A2, PTPN1, PTPN12, PTPN18, PTPRJ, PUM1, PUM2, PURA, PWWP2A, PXK, QKI, QSER1, R3HCC1L, R3HDM1, R3HDM2, RAB10, RAB11A, RAB1A, RAB20, RAB21, RAB28, RAB31, RAB39A, RAB42, RAB7A, RABEP1, RABGAP1, RABGAP1L, RACK1, RAD51B, RAF1, RALA, RALGAPA2, RALGAPB, RALY, RANBP2, RAP1B, RAP1GDS1, RAP2A, RAPGEF1, RAPGEF2, RASAL2, RASGEF1B, RASSF2, RASSF3, RASSF4, RASSF5, RASSF8, RB1, RBBP6, RBL2, RBM19, RBM39, RBM41, RBM47, RBMS1, RBPJ, RCBTB2, RCOR1, RCSD1, RECK, REEP3, REEP5, REL, REPS1, RESF1, REV3L, RFX7, RGCC, RGPD5, RGS1, RGS10, RGS16, RGS18, RGS19, RGS2, RHBDD1, RHEB, RHOB, RHOT1, RIC8B, RILPL2, RIN2, RIOK3, RIPK1, RIPK2, RIT1, RLF, RLIM, RMDN1, RNASEH2B, RNF122, RNF125, RNF130, RNF144B, RNF145, RNF149, RNF150, RNF169, RNF170, RNF2, RNF213, RNF217, RNMT, RNPC3, ROCK2, RPAP2, RPL10, RPL10A, RPL11, RPL13, RPL13A, RPL14, RPL15, RPL18, RPL18A, RPL19, RPL22, RPL23, RPL23A, RPL24, RPL26, RPL27, RPL27A, RPL28, RPL3, RPL32, RPL34, RPL35, RPL35A, RPL36, RPL36A, RPL37, RPL37A, RPL38, RPL39, RPL41, RPL6, RPL7A, RPL8, RPL9, RPLP0, RPLP1, RPLP2, RPRD1A, RPRD2, RPS11, RPS13, RPS14, RPS15, RPS17, RPS18, RPS19, RPS2, RPS20, RPS23, RPS24, RPS25, RPS27, RPS27A, RPS28, RPS29, RPS3, RPS3A, RPS4X, RPS5, RPS6KA3, RPS6KC1, RPS7, RPS8, RPSA, RREB1, RSRC2, RSRP1, RSU1, RTN3, RTN4, RTTN, RUBCNL, RUNX1, RUNX2, RYBP, RYR1, S100PBP, S100Z, SACM1L, SAFB, SALL1, SAMD12, SAMD4A, SAMD9L, SAMHD1, SAMSN1, SAP30, SAT1, SAT2, SBF2, SC5D, SCAMP2, SCAPER, SCFD2, SCMH1, SCML1, SCN1B, SCP2, SDCBP, SDCCAG8, SDHC, SEC14L1, SEC22A, SEC23B, SEC24B, SEC62, SECISBP2, SEL1L, SELENOH, SELENOO, SELPLG, SENP6, SEPTIN6, SERGEF, SERINC5, SERP1, SERPINB9, SERTAD2, SESN1, SESTD1, SETBP1, SETDB1, SETX, SFMBT2, SFPQ, SFXN5, SGK1, SGK3, SGMS1, SGPL1, SGTA, SH3BGRL, SH3BP5, SH3KBP1, SH3RF1, SH3RF3, SH3TC1, SHLD1, SHLD2, SHMT1, SHOC2, SHPRH, SHTN1, SIK2, SIK3, SIMC1, SIPA1, SIPA1L1, SIRAL2, SIRPA, SIRPB2, SKAP2, SLBP, SLC10A7, SLC11A1, SLC12A6, SLC15A4, SLC16A3, SLC19A2, SLC1A3, SLC1A4, SLC20A1, SLC25A13, SLC25A33, SLC25A36, SLC25A46, SLC25A6, SLC29A3, SLC2A3, SLC2A9, SLC35G2, SLC38A6, SLC39A10, SLC43A2, SLC46A3, SLC71A1, SLC7A5, SLC7A6, SLC7A7, SLC9A9, SLCO2B1, SLF2, SMAD2, SMAP2, SMARCA2, SMC5, SMCHD1, SMCO4, SMIM14, SMS, SMURF1, SNAP25, SNAPC1, SNCA, SNRNP70, SNX1, SNX24, SNX25, SNX5, SNX8, SNX9, SOAT1, SOCS6, SOD2, SON, SORT1, SOS1, SP100, SP110, SP140, SP4, SPAG16, SPAG9, SPATS2L, SPECC1, SPECC1L, SPG7, SPI1, SPIN1, SPINT2, SPNS2, SPOP, SPP1, SPPL3, SPRED1, SPRED2, SPTLC1, SPTLC2, SQLE, SQSTM1, SREBF2, SRFBP1, SRGN, SRP19, SRSF11, SRSF7, SSBP1, SSBP2, SSH2, ST18, ST3GAL3, ST3GAL6, ST6GAL1, ST6GALNAC3, ST8SIA4, STAMBPL1, STARD13, STARD4, STAT1, STAT3, STAU2, STEAP1B, STIM1, STIP1, STK3, STMN1, STPG2, STRAP, STRBP, STX11, STX3, STX8, STXBP5, SUCLA2, SUCLG2, SUCO, SUMF1, SUPT3H, SUSD3, SWAP70, SYAP1, SYK, SYNDIG1, SYNRG, SYT1, SYT17, SYT6, SYTL3, TAB2, TACC1, TAF1D, TAF2, TAF3, TAF5L, TAGAP, TAMALIN, TANC1, TANC2, TANGO6, TANK, TASP1, TATDN1, TBC1D1, TBC1D16, TBC1D2B, TBC1D30, TBC1D4, TBC1D5, TBC1D8, TBCA, TBCK, TBK1, TBXAS1, TCAIM, TCF4, TDRD3, TDRD7, TECR, TENM4, TENT4B, TET2, TET3, TEX14, TFCP2, TFEC, TFRC, TGFA, TGFB1, TGFBR2, THADA, THUMPD2, TIAM2, TIPARP, TLK2, TLN2, TLR1, TLR10, TLR2, TLR4, TLR5, TLR6, TLR7, TM2D1, TM6SF1, TMBIM4, TMBIM6, TMCC1, TMCC3, TMEM106A, TMEM117, TMEM140, TMEM14B, TMEM154, TMEM156, TMEM161B, TMEM165, TMEM184C, TMEM220, TMEM243, TMEM245, TMEM260, TMEM273, TMEM39A, TMEM62, TMEM65, TMIGD3, TMLHE, TMOD1, TMOD2, TMSB10, TMSB4X, TMT1A, TNFAIP8, TNFRSF10B, TNFRSF1A, TNFRSF1B, TNS3, TOM1, TOP1, TOP2B, TPCN1, TPM4, TPP2, TPRG1, TRA2A, TRA2B, TRAF3IP3, TRAK1, TRANK1, TRAPPC12, TREM2, TRERF1, TRIM4, TRIM44, TRIM56, TRIOBP, TRIP11, TRMT11, TRPC4AP, TSC22D2, TSG101, TSLIG1, TSPO, TTC1, TTC13, TTC17, TTC28, TTC7A, TTLL11, TTYH3, TUBA1B, TUBGCP2, TUBGCP3, TUG1, TUT7, TXNIP, TXNRD1, TYMP, UBA1, UBA2, UBA52, UBA6, UBAC2, UBAP1, UBAP2L, UBASH3B, UBC, UBE2B, UBE2D3, UBE2E2, UBE2E3, UBE2F, UBE2H, UBE2O, UBE3D, UBL3, UBR3, UBR5, UBXN2B, UEVLD, UGCG, UGGT2, UMAD1, UNC93B1, UPF3A, UQCC1, URI1, USO1, USP10, USP25, USP36, USP37, USP45, USP53, USP9X, USPL1, UST, UTY, VAPA, VAV1, VAV2, VCPIP1, VEGFA, VGLL4, VKORC1L1, VMP1, VOPP1, VPS13B, VPS26A, VPS29, VPS37B, VPS45, VRK2, VSIG4, VSNL1, VTA1, VTI1A, WAC, WASF2, WASHC3, WASHC4, WBP11, WBP2NL, WDFY2, WDFY4, WDPCP, WDR45B, WDR7, WDR70, WIPF1, WIPF3, WIPI2, WNT2B, WNT5A, WSB1, WTAP, WWP2, XAF1, XPA, XPO1, XRCC5, XRN1, XYLT1, YBX3, YEATS2, YIPF4, YLPM1, YTHDC1, YTHDF3, YWHAB, YWHAH, ZBTB1, ZBTB16, ZBTB20, ZBTB25, ZBTB38, ZBTB44, ZC3H12C, ZC3H3, ZC3HAV1, ZDHHC14, ZEB1, ZEB2, ZFAND5, ZFAND6, ZFP14, ZFP36, ZFP36L1, ZFP36L2, ZKSCAN1, ZMAT3, ZMIZ1, ZMYM2, ZMYM6, ZMYND11, ZMYND8, ZNF10, ZNF106, ZNF141, ZNF143, ZNF148, ZNF217, ZNF248, ZNF251, ZNF254, ZNF277, ZNF280D, ZNF292, ZNF302, ZNF331, ZNF33A, ZNF33B, ZNF362, ZNF37A, ZNF397, ZNF407, ZNF438, ZNF506, ZNF609, ZNF611, ZNF638, ZNF652, ZNF655, ZNF678, ZNF69, ZNF706, ZNF710, ZNF718, ZNF721, ZNF75A, ZNF75D, ZNF780B, ZNF782, ZNF804A, ZNF81, ZNF846, ZNF91, ZNG1E, ZNRF2, ZRANB2, ZSCAN5A, ZSWIM6, ZXDC, ZYG11B
